Paper: PMC10815259
Gene lists read by software from the paper's tables and supplementary files (Rummagene). Names were converted to human gene symbols, whatever the organism studied; row order is not kept.

Column: ijms-25-00754.nxml-Table_1-Gene_Symbol
Genes (6): HSD11B2, IL6, NR3C2, SLC5A5, TG, TPO
